Paper: PMC10837250
Source: Rummagene, which extracts columns of genes from supplementary tables. Genes are given as human symbols even where the study used another organism, and not in the table's order.

Column: 12015_2023_10666_MOESM1_ESM.docx-2-Genes_related_with_Hippo_pathway
Genes (11): FRMD1 LATS1 LATS2 MOB2 MST1 SAV1 TEAD1 TEAD2 TEAD3 TEAD4 YAP1
